Gene lists read by software from the paper's tables and supplementary files (Rummagene). Names were converted to human gene symbols, whatever the organism studied; row order is not kept.

Genes (22): LBH, ZFP1, TRIB1, ZNF511, FNDC10, MASP1, PDGFB, UCN, YBX3, GADD45A, WDR83OS, COX16, TEC, PRC1, CD84, DUSP4, DYNLL1, CRK, EGR2, PLPBP, BAG3, ETV3
Column: media-1.pdf-16-gene

Genes (33): ITCH, TMEM87A, ITM2C, PFKM, SDC4, APH1A, SREBF1, CCL21, ABCC10, WNT7A, LRRC32, PRDM2, CRYBA1, TNFAIP1, PGM1, HES1, CACNG5, PRORP, SNAP25, LZTS1, CDC123, MED10, SMOX, GRHPR, AKAP1, ARSB, RMC1, RFK, CDC23, MRPS9, TMBIM6, EIF5, POMGNT2
Column: media-1.pdf-17-Unnamed_0

Genes (14): MYEF2, NLE1, PRPF6, POMGNT1, GPR34, IDH3B, HIF1A, PBX3, RPLP0, LDHB, LRRC20, MTCH2, CES3, NFAT5
Column: media-1.pdf-18-Unnamed_0

Genes (6): EIF3G, ZDHHC12, CASD1, CCDC91, PRDX1, MGAT1
Column: media-1.pdf-19-Unnamed_0

Genes (28): PKN1, MRPS7, SNUPN, NDUFV1, SCRN1, TRIM33, TRIM29, SELENOK, DIPK1B, ALDH6A1, MICU3, PLCD1, CREBZF, COA4, SPAG4, RAMP1, PEMT, ETNK1, CFAP95, PHC3, UBN2, LIN54, NKTR, CDK4, NSMCE1, GALNT1, ITM2C, ACY1
Column: media-1.pdf-19-WASF1

Genes (11): CEBPD, LIFR, TNFRSF6B, MBNL1, RPL24, RPL27, NRBF2, MRPL39, RBM22, RRBP1, KDM4B
Column: media-1.pdf-24-Unnamed_1

Genes (13): HILPDA, RASSF10, RPL31, FZD8, YBX3, CCL2, FAM20C, RPS21, KRABD3, GADD45B, RPL27, SERPINA3, LOXL2
Column: media-1.pdf-26-Unnamed_2

Genes (13): PIK3R5, AKAP17A, EXTL3, MS4A4A, YWHAQ, ASTN1, HPGDS, GNE, PHLPP2, GSK3B, CDRT15, NUP50, TCEAL7
Column: media-1.pdf-28-Gene

Genes (60): TREM2, TGFBR1, RPLP1, SSR4, RPL8, ADAP2, RPL4, LDHA, GCNT2, SPP1, RPS11, RAMP1, RPS5, RPL13A, NRP1, ATF3, OLFML3, CD164, PGK1, SALL1, GRN, ANKRD55, RPL41, BCL2A1, TLR2, RPL32, USE1, RHOB, HIF1A, ATOX1, MAFF, TMEM119, FLT1, SLC2A5, RPS3, RPL19, SELPLG, SLC16A3, SLC2A1, ATP6V0E1, RPS18, ADSS1, RPL6, FAU, RPL7, SLC11A1, RPS21, RPS9, SUSD3, RPL18, RPS16, RPS4X, SCAMP2, RPS14, RPL3, PFDN5, RPS12, MGAT4A, CD84, PLAUR
Column: media-4.docx-0-Gene_name

Genes (19): LAMB1, ANO10, FAM184B, ACCS, SCUBE3, C1QTNF7, MRPL48, DOCK3, GPR173, DUSP4, NFKBID, TRAF5, EPHA5, PLXDC2, NCOA5, FAM13B, CDH17, FZD4, PFKFB1
Column: media-5.docx-0-Gene_Name

Paper: PMC11142271
